Paper: PMC3722103
Gene lists read by software from the paper's tables and supplementary files (Rummagene). Names were converted to human gene symbols, whatever the organism studied; row order is not kept.

Column: pone.0069461.s001.xlsx-Supplementary_Table_1-Gene_name_UPPER
Caption: library and 501 isotigs from the Diet S library were annotated using Blast2GO software. **Tables S1**  Transcripts up-regulated in liver of rainbow trout by diet U.(XLSX)  Click here for additional data file
Genes (208): FTH1 ATP5PF TRIM33 AAAS RPS7 MGST3 TVP23B BANF1 RPL32 APOA1 TMTC4 HACL1 C9 G6PD CBLN1 SERP1 ITIH3 CPQ APOA4 RPS17 DDX21 SLC37A4 COX5A RPL4 CES2 PLA2G15 AS3MT FSD1L RPS13 RPS3A ALDH9A1 CTSL C1QA PATL1 RPL37 RPL10 UBA52 GLDC EIF1B APOH DCXR STAT1 SERPING1 HPR CPN1 FH PSMD4 EIF4A2 NDUFS4 ITIH2 TMEM167B ASAH1 ATP5F1B CTNNB1 CWC15 SORD GCSH CP PAX3 KNG1 MICU2 F7 NFASC RNF213 RPS3 C1QL4 RIDA SULT1A1 MT-CO1 EXOSC7 EEF1B2 C5 HPX UBE4B ZP2 FABP3 ITM2B FGA RACK1 HSDL2 CLEC10A C1QL2 A2M ACOT1 F5 HSPA8 HP NAP1L1 GAPDH GALNT14 CALM1 GRIK2 CRP MBL2 PKLR RPS4X RMC1 SRP54 CFB METTL4 ADSS1 ASAH2 SLC7A11 TRIM69 GKAP1 ALDH2 SLCO1C1 CDO1 C8G SERPINA1 PLPP1 EEF1G SLC18A1 DARS1 APOB TTR EPHX1 CFH FAM114A2 RPL22 MSMB TCN1 DDOST NR0B2 TF RPL27 CEBPB ABCB11 STT3A PDIA4 A1CF NME2 FGG RPL36 RPL26 KATNB1 RPL9 ADK HSPG2 AGXT ADH1A ATP5MG EEF1A1 SNX14 ZNFX1 SRRT HYI EIF4G1 RPS15A RPS9 MS4A4A PEBP1 IGFALS CYP8B1 OAT EEF2 CREB3L3 HABP2 C3 ATG4C RPS18 SELENOP EPB41 AMY2A ADH5 UBB EEF1D C2 TXNIP COX6A1 TIMP2 RPS20 MT-CYB RPL13A GLTPD2 BSG RPS8 SERPINC1 MTREX SERPIND1 ALB SET FGB ITLN1 ACSBG2 HAL XRCC6 GCDH LDHB ETV6 CYP2J2 BTF3L4 PISD COMMD9 RPL7 RPL3 RPS26 XBP1 ARPC3 C2orf72 HSP90AB1 CYP7A1 PRPS2 STMN1 RPL17 TPI1 COL2A1 GRAMD2B

Column: pone.0069461.s002.xlsx-Supplementary_Table_2-Gene_name_UPPER
Caption: isotigs from the Diet S library were annotated using Blast2GO software. Tables S1 and **S2**  Transcripts down-regulated in liver of rainbow trout by diet U.(XLSX)  Click here for additional data file
Genes (221): CTSD SEC11A ARRDC1 OLA1 ITIH3 SERPING1 CES2 RPL22 SPINK5 ACAP1 HP CYBA RPL35 EIF3D RBP1 PKLR HPD CDH1 NDUFS2 PDIA4 RPL38 LRBA NDUFS1 DAGLB CD74 RPL5 NME4 HBA2 UGT2A1 GLDC SLC23A1 C5 C3 CD209 HABP2 TUBA8 COX14 GGNBP2 CPA3 AOC3 PSMC3 CFHR4 F7 EIF1B RBM5 CPB2 GCSH SERPINC1 RPL8 STXBP3 PROM2 RPL12 CYP3A4 CP MPC2 USP48 SLC22A16 RPL3 RPL23A RGP1 FAH COMTD1 RPS2 TNIP1 UCP1 HARBI1 STMN1 COG6 RPS23 AHCY UBA52 RPLP0 MPC1 CBLN1 HSP90AB1 PPP1R3C ATG12 RPS13 ITIH2 ALAS1 FN1 TRIM41 ATP5MC3 ITM2B BTD F2 FARSB PTMA FTH1 HNRNPUL1 EIF3E MAN2B1 DDX21 RIDA ENOX1 RPL7 PYGL HIP1 EEF2K FABP1 MRPL48 ACTB MT-CO2 EEF1G MID1IP1 CSTF1 GSPT1 SRSF11 TSC2 EEF2 RPL34 RPS9 PDAP1 PSMC6 ART4 GTPBP10 PSMB2 MT-CO1 RPL6 ME1 IGFALS BTF3 PFKFB1 RPL37A FH ZP3 CYP7A1 CYP2F1 ACO1 CES3 ANXA5 C1QL4 PEMT PSMA5 UBTF DDOST SLCO1C1 GKAP1 TIMP2 PROC APOH SERPINA3 RPS24 APOB RPL32 METTL17 ITIH4 TRAFD1 CTSA FGG DCXR CAT ARL6IP1 ARL11 HBB SERPINA10 HSPA1A F10 HSPA8 ESR2 SLC67A1 SERPINA1 CPQ CAMK2D UGT2A2 APOA1 PGRMC1 ST7 SF3B1 HPGD CYP2J2 A2M FETUB UIMC1 OCIAD2 EEF1A1 C1RL RPS18 RPL17 CALR FGA CLEC10A RBP2 CD8B UCHL5 PI4K2A HPX TMEM237 MYLK DMGDH FGB RPS6 C1S RPL13A MIOX ANXA4 PAH CTSL GAPDH TCP1 PABPC1 UBR4 G6PC1 F5 CTSF HLA-A TAT ADAMTS13 RPS3 HYI OXCT1 ITLN1 ALDH2 PTX3 ARAP1 RPS8 RACK1 CYP2C8 SERP1 ADK AOC2
